Gene lists read by software from the paper's tables and supplementary files (Rummagene). Names were converted to human gene symbols, whatever the organism studied; row order is not kept.

Genes (5): BRAF, CD274, ERBB2, KRAS, PIK3CA
Column: jtd-12-08-3918.nxml--Biomarker_type
Caption: in the discrepancy range found in work conducted by Saito et al. summarized in **Table 1**  The discrepancy rate between primary and metastatic lesionsBRAFERPRHER2KRASPIK3CAPD-1PD-L1

Paper: PMC7475604
